Gene lists read by software from the paper's tables and supplementary files (Rummagene). Names were converted to human gene symbols, whatever the organism studied; row order is not kept.

Genes (24): ALOX12, CD36, CEL, CFAP263, CILP, CTBP2, FRG2C, GUF1, HRNR, IST1, KIAA0040, KLK6, KNL1, MCTS1, MUC6, NAALAD2, NCAPG, OR2T2, PARN, PNPLA6, SLC36A3, URAD, VILL, ZNF717
Column: jhi_20250073_tables6.docx-0-SYMBOL

Genes (67): ABHD1, ANKRD30A, ANKRD40CL, BAZ2B, BRSK1, C1orf167, CAST, CATSPERT, CEL, CEP295, CFAP298, CLYBL, COL12A1, CSF2RA, E2F7, ENOSF1, FAAH, FAM170A, FAM228B, FAN1, FCGBP, FCN3, GABRR3, HLA-A, HLA-B, HLA-DQB1, HLA-DRB1, HLA-DRB5, HRNR, HSD17B13, IGSF10, IL36A, KRTAP10-6, MAP1LC3C, MINDY4, MUC22, NLRP8, OBSCN, OR3A1, PGBD5, PHLDB3, PNMA6F, POLR1F, PRAMEF33, PRR20A, QPCT, RBM23, RUSF1, SASH1, SOWAHD, SPATA17, SPATA31F1, ST6GALNAC6, SYNE1, SYNE2, TBP, TMEM255B, TNFRSF11A, TRPM8, TTK, UBXN11, USP20, USP39, VCX3B, VGLL1, ZNF701, ZNF714
Column: jhi_20250073_tables7.docx-0-GENE

Genes (5): ATP8B1, CACNA1F, COG5, EARS2, IRS4
Column: jhi_20250073_tables8.docx-0-Gene

Paper: PMC12857535
